Paper: PMC12019412
Source: Rummagene, which extracts columns of genes from supplementary tables. Genes are given as human symbols even where the study used another organism, and not in the table's order.

Column: 41598_2025_Article_98918.nxml-Table_1-Gene_Symbol
Genes (9): FGB FGG HSPA6 GAPDH ACTB RGN HSD17B2 APOM SLC34A1

Column: 41598_2025_98918_MOESM1_ESM.xlsx-Table_DEGs-Unnamed_6
Genes (18): APOM SOX18 HSPA6 SLC34A1 RAB8A CALHM2 MAOB ATP6V1B1 FGG FGA IL22RA1 HSD17B2 HAL BMX FGB PCK1 HPX RGN

Column: 41598_2025_98918_MOESM4_ESM.xlsx-SNV_merge_CDS_AND_other_editing-Unnamed_1
Genes (66): NOXO1 MCM5 LOXL2 PARD3 OSBPL2 ENTPD4 GABARAPL1 S100A5 R3HCC1 PMP22 COX4I2 ATP5F1C GFER RRAD MARK3 ARL6IP1 HDAC1 ADRM1 MYOF ACSL3 USF2 GPX7 CD46 PITX1 OSBPL3 TBL3 NRG2 U2AF2 LASP1 ACTN1 CNNM4 KLC2 CENPN DRG2 SHARPIN TAX1BP1 KTN1 PTDSS2 SLC38A2 GID4 S100A6 SELENON MYH10 DCTN4 MFF A4GALT SOD3 EPN1 RGCC MARCKSL1 CMC2 IPO9 RAB1B RNH1 CAMSAP1 PTPN12 SDC4 PAWR CYC1 EGFR ENAH HMOX1 LSR ZC3H13 GGA1 IRF2BP2

Column: 41598_2025_98918_MOESM6_ESM.xlsx-SE-gene_name
Genes (83): MRPS5 INTS6 LRIG2 CD44 SLC12A4 MAP3K5 SORBS2 BICC1 SLC25A14 CLPX GNRH1 PRELID2 TAOK3 FBXO25 ECHDC2 ANLN DCAF8 DERL2 LTN1 MBD1 CFLAR SNX25 ADCY9 DMPK KIF2C XPNPEP3 HPD TECTA AUH PRR3 EEIG2 SERPINB2 IL1A GPSM2 GRB10 AMBRA1 PNKP MAGIX PDXDC1 FRRS1 MYEF2 KLHL24 TNRC6A KIN PAK1IP1 USP48 UNC5D UAP1 MICAL1 VARS2 ZNF789 UNC93B1 AAK1 LBR ABHD16A PSMC3IP SEPSECS CATSPERG CLCN3 TTC13 AMD1 MROH1 ANXA2 PHTF1 TEX2 NFYB ILKAP TXNRD3 STRC USP16 SMARCD1 MACIR AREG IRAK4 NSUN6 ACTMAP POLR3E ATP9B MIOS RAB9A UBN1 EIF4G1 DIPK1A

Column: 41598_2025_98918_MOESM6_ESM.xlsx-RI-gene_name
Genes (46): SNX16 TENT4A NELFE ANKRD10 TIMM21 DDX39A STON2 KPNA6 SPTB HGFAC HOXA1 USP9X HYOU1 PSMB10 LCAT CCNB1IP1 DGKD REV1 AP5Z1 POLR3C SMPD4 TRMU KLHL21 GTPBP2 ELL SULF2 CEP104 DCAF1 DPYS PRRC2B PIK3R4 MAN2C1 MFN2 CLN6 ZSWIM8 CCDC9 CARS1 RNF11 STAT2 SRSF7 TMEM115 HNRNPH1 SAFB2 RASL11A CHRNB1 AGRN

Column: 41598_2025_98918_MOESM6_ESM.xlsx-A5SS-gene_name
Genes (13): FAM110C SPATA6 ANKRD13A SAT2 CAMSAP1 ATF3 CFL2 GBGT1 RGS12 CHFR TTK POGLUT1 TEP1

Column: 41598_2025_98918_MOESM6_ESM.xlsx-A3SS-gene_name
Genes (12): GMEB1 UBR5 NDUFAB1 TEPSIN AP5Z1 EMID1 SZRD1 STAT5B AMT KIDINS220 MIB2 FMNL3

Column: 41598_2025_98918_MOESM6_ESM.xlsx-MXE-Unnamed_1
Genes (10): TTLL1 KREMEN1 AAK1 TTC7B ARMC9 CORO6 GPT COL17A1 ERO1B NDUFV2

Column: 41598_2025_98918_MOESM8_ESM.xlsx-Arkusz1-Unnamed_2
Genes (483): TSC22D2 C17orf67 ACKR3 RAPGEFL1 MRAP2 FGG SCIMP PCDHAC2 RNF151 SCGN GNAI1 ALAD HDHD3 APOM RORB MTMR11 CRYAB B3GNT3 TAS1R2 ERC2 LRRC39 C6orf52 TRIM45 TEDC1 SLC14A1 PAX6 CDC7 WDR91 CCDC194 RAB15 CHLSN SERPINB5 MAOB EPHX2 SLC16A14 SERPINE1 SCN11A MT3 SPINK9 THAP9 PHYHIPL MRPL41 PRSS33 NUAK1 NT5DC3 PTGER4 TCF20 LDLR PRSS41 TRIM17 SIX4 RPS6KA5 SACK1A GPR68 TRIM69 PDXK KLHL7 IL2RA DNMBP MT1A CCNE2 ISLR2 KCNJ4 BMX BSN KMT2C ABHD4 CRISPLD1 MELTF LARP1B SLC2A4 ARL4D SYTL2 CIT RTF1 IKZF4 KRT4 HNF4G DECR2 ADGRF4 TLX3 ZNF660 SLFN11 ADAM32 ZNF667 TNFSF14 ELAVL3 SLC7A9 SYT2 TSKU ATP6V1B1 POU4F3 GADD45G PSMB9 RBBP6 DPY19L1 HCN4 GRIN3A GJA4 RBP4 EDIL3 TRPV1 IL1RAP ADCY8 KCNS2 TRIM72 MYO7B LAMP5 EIF2AK3 LRATD2 WARS1 ITPRID2 UBE2L6 TRAF5 SETBP1 SLC2A6 ITGB6 GNAL MYPOP FAM167B BPTF RAPGEF2 DDIT4 ATP2A1 NTRK2 METRNL SLITRK2 ATOSA S1PR3 BATF3 MYO7A CIITA NOS3 GH1 OR5AU1 ALKAL2 ASB18 CELSR3 USP18 STAT5A PRRG4 SLC2A13 HNRNPA0 MYADM RAB3A RTKN2 NR4A2 ADCY10 RND1 TNIP1 DMRT1 LPAR5 KCNH6 FAM169A AMZ2 TNF CHST9 SAFB2 DUOXA2 SYT3 SLAIN1 EPYC STIM1 CD38 HAPLN1 RNF128 LYSMD3 NME8 DCST1 KAT6B GPX2 HS6ST1 DDX23 ATF5 GNB5 THEM5 RCOR1 CTPS2 CALHM2 MYO5C NIBAN1 AGMAT SLC11A1 EZH2 VAV1 CDC40 FEZF1 RD3 FAM117B VSTM5 VCAM1 GSDMD HSPA6 PSMB8 DMRT2 SLC51B LGI2 TRPM6 RAB8A KERA DKK1 WFIKKN2 NR6A1 TSPAN1 ONECUT2 LRAT MET EGR3 PLEKHG1 GABRA2 CTR9 DPYS SCN4A CHRDL2 MEX3B PDZK1 ANKRD17 P2RY11 GJA5 IRF4 KCNE3 ETV7 PIM3 WEE1 MYBPH CCT6B ING2 CNNM4 TBX4 PHF12 ASAH1 ZNF711 CLCN6 PAQR9 KGD4 TMPRSS7 VDR C2CD4D MINAR1 TMPRSS6 SERTM2 ASB14 RGN EPSTI1 PURG SLC38A12 HEXIM1 C2 FGF10 STAC2 MAPK13 SAXO5 MIIP HOXD1 PEG10 CCL3L1 SLC30A2 STING1 PJVK CIDEB GNAQ ALDH3A1 DRAM1 H2AC20 PCDH9 GIMAP2 CHRNA6 FOXS1 RNF26 CDH20 ELFN1 GALR1 TES ZNF280B POU3F1 DIPK2A KLF5 PLAT KCNC4 ZBTB2 FGF8 PEG3 PGAP3 PLCH2 ASGR1 MEF2D LYPD1 IFNE TNC OSER1 HAL FBXO33 HMCN1 MYO1H PCYT1B EGR2 SQLE PDYN PGAM2 HSD17B2 ALKAL1 OTUB2 MAP3K12 TNFAIP2 RESF1 FJX1 DDN TRIB3 ASPG ECEL1 CPNE5 CRKL MMP13 SLC25A29 PRDM10 KHNYN ZPBP2 EXOC3L4 TTR CNGA4 C6 OSBPL11 FGB FER1L6 FLNC ORMDL3 TNFRSF21 GAST PRDM2 SCG3 MAP7D2 GHDC SLC5A3 TNFAIP1 C2orf78 VNN1 FBXO39 FAM240B ABCC2 SYTL3 P2RX2 IL22RA1 SFPQ MMP25 PTGIR CABLES1 RORC MAP1LC3C PCDH19 KBTBD13 AFAP1 STARD4 HPCAL4 PPIL6 CCL11 NUS1 SLC38A2 TMEM61 SPDYA TOB1 EXTL2 FBXO30 EREG HPX PRSS56 GPSM2 ZFYVE28 SOX18 EN2 REV3L TFAP2E IFNGR1 TC2N IL10RB ATP8B1 TP53I3 SATB2 ZRANB1 ADAMTS8 TFF2 SMIM32 DPH5 TNRC6B PRKCE CAVIN2 APOBEC1 ADAMTS20 UBD DUOX1 GLA HCRT ATPAF2 CHRM4 MSC BLTP1 MOGAT2 GARIN4 GRM4 USP49 FGA CACNA2D3 LDHC STARD8 IFI6 CBX4 LRRC66 SERPIND1 TPH2 HTR4 C8orf89 FSCN2 RBM46 WDR26 SLC16A12 CHRNB2 NFILZ FNDC11 TGM2 NCDN GBGT1 TRAF1 ZNF296 LRP2 ANKRD37 SLC34A1 IHH TAS2R60 TMEM170B IGSF10 MS4A2 RASD1 WNK1 ZNF367 NEDD9 CHI3L1 PCK1 SRPX2 IFFO2 ID2 NMU SRGAP3 CRYBB2 RIC1 CCIN ELOVL6 SDS GSDMB ELFN2 ZFP57 GCM1 FAM111A IDO1 SGK1 RGS9 LRIG3 IL15 MLPH HOXD13 EBF1 APC2 TEX46 CLINT1 ABHD18 CYP7A1 MYBL1 C11orf91 TCIM CPEB3 KISS1 FIBIN EPHA2 GCK RPS6KB1 SNX25 TIMM10 GAPT SLC31A1 TIMD4 NOTUM ATL2 LRTM2 TNFSF13B BST2
